Source: Rummagene, which extracts columns of genes from supplementary tables. Genes are given as human symbols even where the study used another organism, and not in the table's order.

Genes (11): RPS5 RPS18 RPS23 RPS13 RPS15 RPS17 RPS26 RPS16 PSMD1 RPS24 RPS27
Column: NIHMS1936794-supplement-Table_S8.xlsx-Suppl_Table_8-Supplementary_Table_8_Summary_statistics_for_the_ATAC-seq_experiment
Caption: Galaxy HypERβrowser.117 Read numbers and quality control metrics for ATAC-seq libraries are shown in **Table S8**

Paper: PMC10753961
